Paper: PMC10765773
Source: Rummagene, which extracts columns of genes from supplementary tables. Genes are given as human symbols even where the study used another organism, and not in the table's order.

Column: 13148_2023_1609_MOESM2_ESM.xlsx-Sheet1-Unnamed_2
Caption: CpGs identified in the models correcting for cell-type proportions of the TME (n = **2**)  Additional file 2. Table S1 Top twenty most significant hypermethylated CpGs associated with prostate cancer
Genes (16): ADAMTS12, ADD3, AKR1B1, ALDH1L1, ALOX5, AOX1, CAV2, CCDC181, CFAP90, DTX4, HLF, HS3ST1, RNF152, SALL2, SCGB3A1, SEMA6C

Column: 13148_2023_1609_MOESM11_ESM.xlsx-Sheet1-TF_subfamily_member
Caption: 10–2 (Fig. 7C). 666 hypermethylated enhancer motifs were associated with prostate cancer (Additional file **11**)  Additional file 11. Table S10. Hypermethylated Enhancer Motifs
Genes (168): AIRE, ARID3A, ARID5B, ARX, ATF4, ATF6, BATF, BATF3, BPTF, BRCA1, BSX, CBFB, CEBPZ, CENPB, CPEB1, CXXC1, DMBX1, DMRT1, DRGX, EBF1, EOMES, ESX1, FEZF1, FOXB1, FOXG1, FOXH1, FOXK1, FOXL1, FOXM1, FOXQ1, FUBP1, GCM1, GCM2, HBP1, HINFP, HLTF, HMGA2, HOMEZ, HOXA5, HSF1, HSF2, HSF4, ID4, INSM1, IRF1, IRF2, IRF3, IRF4, IRF5, IRF7, IRF8, IRF9, ISX, LBX2, MBD2, MECOM, MECP2, MGA, MIXL1, MNX1, MXI1, NANOG, NFAT5, NFATC1, NFATC2, NFATC3, NFATC4, NFIA, NFIB, NFIC, NOBOX, NOTO, NR0B1, NR1D1, NR4A1, NR4A2, NR4A3, NR5A2, NR6A1, NRF1, PDX1, PKNOX1, POU1F1, PRDM1, PROP1, PROX1, PURA, RBPJ, RFX1, RFX3, RFX5, RUNX1, RUNX2, RUNX3, SALL4, SMAD4, SPDEF, SPZ1, SRF, SRY, STAT1, STAT2, STAT5A, STAT5B, STAT6, TAF1, TBP, TBR1, TBX1, TBX15, TBX19, TBX2, TBX20, TBX21, TBX3, TBX4, TBX5, TBXT, TCF3, TCF4, TCF7, TCF7L1, TCF7L2, TEAD1, TEAD2, TEAD3, TEAD4, TFAP2A, TFAP2B, TFAP2C, TFAP2D, TFCP2, TFDP1, THAP1, TLX1, TP53, TP73, UNCX, VENTX, XBP1, ZBED1, ZBTB18, ZBTB33, ZBTB6, ZFHX3, ZFP82, ZFX, ZKSCAN3, ZNF140, ZNF214, ZNF219, ZNF264, ZNF322, ZNF324, ZNF333, ZNF350, ZNF354A, ZNF382, ZNF384, ZNF41, ZNF418, ZNF423, ZNF436, ZNF524, ZNF582, ZNF740, ZNF816, ZSCAN4

Column: 13148_2023_1609_MOESM7_ESM.xlsx-Sheet1-Genes_associated_with_prostate_cancer_whose_absolute_value_of_their_log2_fold_change_is_greater_than_one
Caption: pathological stage, and preoperative PSA levels (Additional file 1: Fig. S2A) and resulted in 336**7**  Additional file 7. Table S6 Genes associated with prostate cancer whose absolute value of their log2 fold change is greater than one
Genes (7): ACSM1, AMACR, OR51A4, OR51E2, OR51G2, PATE4, SPINK1

Column: 13148_2023_1609_MOESM9_ESM.xlsx-Sheet1-TF_subfamily_member
Caption: The 2,0**9**  Additional file 9. Table S8. Hypermethylated Promoter Motifs
Genes (140): AIRE, ARID3A, ARID5B, ARX, ATF4, BATF, BPTF, BSX, CBFB, CEBPZ, CENPB, CPEB1, CXXC1, DMBX1, DMRT1, DRGX, EBF1, EOMES, ESX1, FEZF1, FOXB1, FOXG1, FOXH1, FOXI1, FOXL1, FOXM1, FOXQ1, FUBP1, GCM2, HBP1, HINFP, HMGA2, HOMEZ, HOXA5, HSF1, HSF4, ID4, INSM1, IRF5, ISX, LEF1, MBD2, MECOM, MECP2, MNX1, MXI1, NFAT5, NFATC1, NFATC2, NFATC3, NFATC4, NFIB, NFIC, NFYA, NFYB, NFYC, NR0B1, NR1D1, NR4A1, NR4A2, NR4A3, NR6A1, NRF1, PDX1, PKNOX1, POU1F1, PROP1, PROX1, PURA, RBPJ, RFX1, RFX3, RFX5, RUNX1, RUNX2, RUNX3, SALL4, SPDEF, SPZ1, SRY, STAT1, STAT2, STAT4, STAT6, TAF1, TBR1, TBX1, TBX15, TBX19, TBX2, TBX20, TBX21, TBX3, TBX4, TBXT, TCF12, TCF3, TCF4, TCF7L1, TEAD3, TFAP2A, TFAP2B, TFAP2C, TFAP2D, TFAP4, TFCP2, TFDP1, THAP1, TLX1, UNCX, VENTX, XBP1, ZBED1, ZBTB18, ZBTB33, ZBTB6, ZEB1, ZFHX3, ZFP82, ZFX, ZKSCAN3, ZNF140, ZNF214, ZNF219, ZNF264, ZNF322, ZNF324, ZNF333, ZNF350, ZNF354A, ZNF382, ZNF384, ZNF41, ZNF418, ZNF423, ZNF436, ZNF524, ZNF582, ZNF740, ZNF816

Column: 13148_2023_1609_MOESM5_ESM.xlsx-Sheet1-Top_twenty_hypomethylated_genes_containing_the_most_differentially_methylated_CpGs
Caption: and LINC01929 (8 CpGs). The top twenty hypomethylated genes are listed in Additional file **5**  Additional file 5. Table S4 Top twenty hypomethylated genes containing the most differentially methylated CpGs
Genes (18): ACAN, ADCK5, AGAP1, AGBL1, ALG14, AP1S3, AP2B1, ATL3, ATP9A, ATPAF1, AUTS2, CACNA1C, EHMT1, ELK4, HDAC4, KCNMA1, PXDN, RORA

Column: 13148_2023_1609_MOESM3_ESM.xlsx-Sheet1-Unnamed_2
Caption: CpGs identified in the models correcting for cell-type proportions of the TME (n = 209**3**)  Additional file 3. Table S2 Top twenty most significant hypomethylated CpGs associated with prostate cancer
Genes (12): CAB39, CHRM1, COL5A1, COQ7, GOLGA3, MC5R, NHSL3, OPN5, PSMC3IP, SH3BP4, TCF12, WDR41

Column: 13148_2023_1609_MOESM4_ESM.xlsx-Sheet1-Top_twenty_hypermethylated_genes_containing_the_most_differentially_methylated_CpGs
Caption: hypermethylated genes with the largest number of associated CpGs are listed in Additional file **4**  Additional file 4. Table S3 Top twenty hypermethylated genes containing the most differentially methylated CpGs
Genes (17): ALK, ARHGAP23, CCDC181, CPVL, FAM32A, MDC1, PIEZO1, PLCH2, PPP1R9A, RARB, RNF130, SIGLEC6, STAT4, TNIP1, TRAK2, ZKSCAN3, ZNF710

Column: 13148_2023_1609_MOESM8_ESM.xlsx-Sheet1-TF_subfamily_member
Caption: prostate cancer. 193 hypomethylated promoter motifs were significantly associated with prostate cancer (Additional file **8**)  Additional file 8. Table S7. Hypomethylated Promoter Motifs
Genes (56): AIRE, ARID3A, BPTF, CENPB, CPEB1, CXXC1, DMRT1, FOXB1, FOXK1, FOXL1, FOXM1, FUBP1, GCM2, HINFP, HOMEZ, HSF1, INSM1, IRF1, IRF2, MBD2, MECOM, MECP2, MESP1, NFIB, NR0B1, NR4A2, NRF1, PROX1, PURA, RFX1, RUNX2, SALL4, SPZ1, SRY, STAT1, STAT2, TAF1, TBX1, TBX15, TFAP2B, TFAP2D, TFDP1, THAP1, XBP1, ZBTB33, ZBTB6, ZEB1, ZFHX3, ZFX, ZNF219, ZNF264, ZNF324, ZNF350, ZNF354A, ZNF524, ZNF740
